Paper: PMC5447036
Gene lists read by software from the paper's tables and supplementary files (Rummagene). Names were converted to human gene symbols, whatever the organism studied; row order is not kept.

Column: Data_Sheet_2.docx-2-geneID
Caption: Click here for additional data file
Genes (8): ADD1 APOBEC3H FMN2 KLC2 MAP1S OPA1 TWF1 ZFHX3

Column: Data_Sheet_2.docx-4-geneID
Caption: Click here for additional data file
Genes (18): ALYREF BAZ1B BRD4 CPSF3 DDX18 EDF1 EIF3C EIF3L GMPPA HNRNPK MCM5 PARP1 PDS5B PSPC1 RBM12 RBM8A RCC2 SYK

Column: Data_Sheet_2.docx-5-geneID
Caption: Click here for additional data file
Genes (11): CHTOP DDX18 EIF3G ERI3 MRTO4 RBM5 TBPL1 TUFM WDR7 ZFHX3 ZNF24

Column: Data_Sheet_2.docx-7-geneID
Caption: Click here for additional data file
Genes (8): ACAD9 CSN3 DDX18 GSTA4 IGSF3 MRPL45 PABPC1 VPS16

Column: Data_Sheet_2.docx-16-geneID
Caption: Click here for additional data file
Genes (6): CHD7 LSM2 NXF1 RAD21 SRSF3 SUGP2

Column: Data_Sheet_2.docx-17-geneID
Caption: Click here for additional data file
Genes (14): ALYREF BAZ1B CBX8 DHX9 DKC1 FUS HNRNPC HNRNPK MTA2 NOP58 POGZ PRKRA TIAL1 YLPM1

Column: Data_Sheet_2.docx-18-geneID
Caption: Click here for additional data file
Genes (15): ADAR CBX5 CLIC4 CPSF7 EHMT1 LARP7 MTA2 NUDT21 PRKRA PRPF31 PSPC1 RBM25 SF3B1 XTBD1 ZFR
